Paper: PMC12241981
Source: Rummagene, which extracts columns of genes from supplementary tables. Genes are given as human symbols even where the study used another organism, and not in the table's order.

Column: main.nxml-Table_2-Unnamed_0; main.nxml-Table_4-Unnamed_0
Genes (7): FBP1, G6PC2, GK, GYS2, PCK1, PCK2, PYGL

Column: main.nxml-Table_3-Unnamed_0
Genes (7): FBP1, G6PC2, GK, GYS1, PCK1, PCK2, PYGL
